Paper: PMC9587249
Source: Rummagene, which extracts columns of genes from supplementary tables. Genes are given as human symbols even where the study used another organism, and not in the table's order.

Column: 41467_2022_33332_MOESM4_ESM.xlsx-Sheet1-Unnamed_8
Caption: were most effective. With gRNA2,3 and gRNA2,4, we achieved over 80% editing efficiency (Fig. **1**)  Supplementary Table 1
Genes (16): AMACR, CELA3B, CYP19A1, GABRB2, GRM1, GUCY1A1, IGSF11, OSBP, PDS5A, SAP130, SFSWAP, SNRK, SNTG2, TPST1, TRARG1, WNK4
